Paper: PMC13768874
Gene lists read by software from the paper's tables and supplementary files (Rummagene). Names were converted to human gene symbols, whatever the organism studied; row order is not kept.

Column: v1.xml-TABLE_2-Primary_antibody_to
Genes (7): HOMER1 GRIA2 STXBP1 HOPX MAP2 GFAP SOX2
